Paper: PMC8456492
Source: Rummagene, which extracts columns of genes from supplementary tables. Genes are given as human symbols even where the study used another organism, and not in the table's order.

Column: Supplementary_Data.xlsx-Supplementary_table_IV-Unnamed_6; ol-22-05-13040.nxml--Gene
Caption: (116 risk variants) with our NIPT data, we identified 106 common risk CRC variants (**Table SI**)  Supporting Data
Genes (5): MSH2 TGFBR2 MSH6 PMS2 MLH1
